Source: Rummagene, which extracts columns of genes from supplementary tables. Genes are given as human symbols even where the study used another organism, and not in the table's order.

Genes (26): ACTC1, ADAM10, ANO1, ATP5PD, ATP5PO, C2, C5orf22, C7orf25, CC2D1A, CCN2, CD244, CD68, CD79A, CD82, CD83, CDR2, CHD1L, CHRNA1, CLXN, CTNNB1, CXCR4, ERCC3, ESR2, FAM153A, FAXDC2, FGF23
Column: fmolb-09-913602.nxml--Gene
Caption: of the essential genes are associated with metastasis-related functions based on the current literature (**Table 4**)  Literature linking the genes used by the DL to metastasisRUBCNSCINSCLYSCN8ASIGLEC1SLC6A16SNORD107SNORD19BSNORD42ASOCS1SSH3SSX1ST20-MTHFSSUOXTEP1TMSB4YTPT1P8TREX1TUBA3CTUBGCP3UBA6UBDULBP2USP6ZNF236ZNF764

Genes (25): FTO, GABARAP, GAP43, GAPDHS, GINS3, GNL3L, HIP1, HLA-B, HLA-C, HLA-DMA, HPRT1, HPS4, HSPA9, IFI35, IFITM2, JAM3, KRAS, KRT1, LARP4, LCP1, LDHAL6B, MET, MME, NBEAL2, UBE2K
Column: fmolb-09-913602.nxml--Gene_1

Genes (26): NDUFC2-KCTD14, NF1, NOL3, OCLN, PACS2, PCNX2, PFAS, PIAS1, PRAME, PRKACA, PRR14, PTHLH, RAB15, RAB26, RAD51B, RB1, RHOB, RHOBTB2, RPL13, RPL21, RPL9, RPP30, RPS24, RPS6KA2, RPS8, RRP12
Column: fmolb-09-913602.nxml--Gene_2

Genes (22): RUBCN, SCIN, SCLY, SCN8A, SIGLEC1, SLC6A16, SOCS1, SSH3, SSX1, ST20-MTHFS, SUOX, TEP1, TMSB4Y, TREX1, TUBA3C, TUBGCP3, UBA6, UBD, ULBP2, USP6, ZNF236, ZNF764
Column: fmolb-09-913602.nxml--Gene_3

Paper: PMC9353773
